Source: Rummagene, which extracts columns of genes from supplementary tables. Genes are given as human symbols even where the study used another organism, and not in the table's order.

Genes (13): A4GALT, ABO, ACHE, AQP3, ART4, BCAM, BSG, CD151, CD44, CR1, FUT1, RHAG, SLC4A1
Column: TRF-56-743.nxml--Symbol
Caption: WGS data from a **4**  Comprehensive PLT antigen prediction from a patient's whole genomeITGB3GP1BAITGA2BITGA2GP1BBCD109

Paper: PMC5019240
